Paper: PMC12488920
Gene lists read by software from the paper's tables and supplementary files (Rummagene). Names were converted to human gene symbols, whatever the organism studied; row order is not kept.

Column: 44318_2025_Article_519.nxml-Table_1-Target
Genes (6): KRT10, KRT15, KRT71, CD34, KRT86, KRT75
